Paper: PMC6873571 (part 2 of 4)
Source: Rummagene, which extracts columns of genes from supplementary tables. Genes are given as human symbols even where the study used another organism, and not in the table's order.

Column: 12864_2019_6264_MOESM5_ESM.xlsx-Complete-Alias
Genes (1003): AADAC, AANAT, ABAT, ABCA13, ABCA8, ABCA9, ABCG2, ABHD16A, ABHD17B, ABI3, ABRAXAS1, ABRAXAS2, ACAA1, ACBD3, ACKR3, ACLY, ACOT4, ACP4, ACSL1, ACTA1, ACVR2A, ACYP1, ACYP2, ADA2, ADAM17, ADAP1, ADGRA1, ADGRA2, ADGRA3, ADGRB2, ADGRE1, ADGRF1, ADGRF5, ADGRG1, ADGRG2, ADGRG5, ADGRG6, ADGRL1, ADGRL2, ADGRL4, ADSS1, ADSS2, AFG1L, AGL, AGO1, AGO2, AGO3, AGO4, AIF1, AIMP1, AIRIM, AKAP10, AKR1C3, AKR1E2, AKT2, ALOX15B, ALOX5AP, AMBP, AMH, AMY2A, AMY2B, ANAPC10, ANGPT1, ANGPTL4, ANXA1, AOC3, AOPEP, AP5M1, APOL3, APTX, ARAF, ARFGEF3, ARHGEF2, ARMCX6, ARMH4, ARPP19, ARSD, ART4, ATF6B, ATG4D, ATOH1, ATP1A4, ATP2A1, ATP2B4, ATP5F1B, ATP5F1C, ATP5F1D, ATP5F1E, ATP5IF1, ATP5MC1, ATP5MC2, ATP5MC3, ATP5ME, ATP5MF, ATP5MG, ATP5MK, ATP5PB, ATP5PD, ATP5PF, ATP8A2, ATXN1, ATXN10, B3GALNT1, B3GLCT, BAAT, BABAM2, BAG6, BAK1, BAMBI, BCAR1, BCAT2, BCL2L2, BCO1, BECN1, BEX3, BICRA, BICRAL, BIK, BIRC2, BLOC1S6, BMAL1, BOD1L1, BOLA2, BORCS8, BPIFC, BRCC3, BRD2, BSG, BTBD8, BTN2A1, BUD23, C10orf88, C11orf58, C12orf43, C12orf57, C15orf61, C17orf75, C1QC, C1QTNF12, C1orf162, C1orf174, C1orf35, C20orf96, C22orf23, C2CD4A, C2orf42, C4A, C5AR1, C6orf47, CA13, CA2, CACNA1A, CACNB1, CALCR, CALHM5, CALHM6, CAMSAP2, CAPN15, CARD19, CARMIL1, CARMIL2, CASP4, CASTOR1, CASTOR2, CAVIN1, CAVIN2, CAVIN3, CBR3, CCAR2, CCDC116, CCDC3, CCL2, CCL23, CCL28, CCN2, CCNQ, CCT3, CD209, CD247, CD274, CD40, CD55, CD80, CEACAM20, CECR2, CELF2, CELSR1, CENPC, CENPI, CENPM, CENPU, CEP126, CEP162, CEP295, CEP41, CEP83, CERS2, CERS4, CERS6, CFAP36, CFAP43, CFAP44, CFAP45, CFAP46, CFAP52, CFAP53, CFAP58, CFAP70, CFAP96, CFAP97, CFD, CFDP1, CFH, CFTR, CGAS, CHD1, CHST6, CHUK, CIBAR1, CIMIP1, CIP2A, CIPC, CIRBP, CKB, CLDN24, CLEC18A, CLEC20A, CLIP3, CMTR1, CNIH1, CNMD, CNOT12, CNPY3, CNTRL, COL6A1, COLGALT1, COPG1, COPS5, COPS9, COQ8B, CPQ, CPTP, CRACR2A, CRACR2B, CRAMP1, CREB1, CRIP1, CSNK1E, CSTPP1, CTAG1B, CTF1, CTTNBP2, CXCL14, CXCL16, CXCL17, CXCL9, CXCR4, CXCR5, CYCS, CYP21A2, CYP2S1, CYP51A1, CYSLTR2, DAPK3, DCPS, DDC, DDOST, DDR1, DECR1, DEGS1, DEPTOR, DESI1, DEUP1, DGAT1, DHRS4, DHX16, DHX58, DLD, DMAC1, DMAC2, DMTN, DNAAF5, DNAJB1, DNAJC25, DNAJC3, DNMBP, DPEP2, DUS2, DUSP1, DUSP15, DXO, DYNLL1, ECE1, ECI1, ECI2, EDF1, EDNRB, EEF1AKMT2, EEF1AKMT3, EEF2KMT, EFCC1, EGR2, EID2, EIF2S3, EIF4G1, EIPR1, ELOA, ELOB, ELOC, ELP1, ELP6, EMC3, EMC4, EMC9, ENPP2, ENTPD1, ERBIN, ERC1, ERG, ERLN, ERO1B, ERP44, ESR1, ESS2, ETFDH, EWSR1, EXOSC6, F8A2, FABP3, FABP5, FAHD2A, FAIM, FAM110D, FAM234A, FAS, FASTKD4, FAU, FBXO32, FCMR, FCRL1, FCRL3, FFAR2, FLT3LG, FOLH1, FOXN3, FOXO1, FOXO3, FOXO4, FUNDC2, FUOM, FYB1, GALNT15, GALNT16, GALNT17, GALNT18, GANAB, GAPDH, GAREM1, GATB, GATD1, GATM, GBP6, GCDH, GCN1, GCNT2, GCOM1, GDF11, GFPT1, GJA1, GLB1L2, GLIS2, GMPPA, GNGT2, GOLPH3, GP9, GPANK1, GPN2, GPX4, GRAMD2A, GRAMD2B, GRK2, GRK3, GSAP, GSDME, GSE1, GSTA1, GSTP1, GSTT1, GTF2IRD2, GUCY1A1, H3-3B, HACD2, HACD3, HACD4, HARS2, HASPIN, HBEGF, HCST, HDGFL2, HDHD5, HGH1, HILPDA, HLA-DMA, HMGN2, HMOX1, HNRNPDL, HNRNPLL, HOGA1, HPRT1, HSD17B11, HSP90AB1, HSPD1, HTRA1, HYKK, ICAM1, ICAM2, ICAM3, ICE1, ICE2, IDI1, IDO1, IFI16, IFI27L2, IFI30, IFIH1, IFIT5, IFITM2, IFNAR1, IGF2, IGF2R, IGFBP3, IL15, IL31, IL4, IL7, IL7R, INPPL1, INSIG2, INTS11, INTS14, IQCN, IRF1, IRF8, ISY1, ITGA2, ITGAM, ITGB1, ITGB2, ITGB3, ITIH4, JADE1, JADE2, JADE3, JAML, JCAD, JCHAIN, JPT1, KALRN, KAT2A, KAT6B, KAT7, KBTBD6, KCNB1, KCNIP1, KCNJ2, KCNN3, KCNQ1, KDM7A, KHDC4, KIFBP, KIRREL1, KIZ, KLF7, KLHL42, KLK15, KLRK1, KMT2A, KMT2C, KMT2E, KMT5A, KNG1, KRABD4, LAIR1, LAMB2, LAMP1, LAMTOR5, LAT2, LGALS7B, LGTN, LHFPL6, LIFR, LILRB3, LIMA1, LINS1, LIPE, LIPG, LMAN2, LMNTD1, LNPK, LPAR2, LPAR3, LRR1, LRRC37A, LRRC70, LRRC75A, LUC7L2, LY86, LY96, LYVE1, MACO1, MACROH2A2, MAGI1, MAP2K3, MAP2K6, MAP3K19, MAP3K5, MAPK1, MAPK3, MAPK9, MARF1, MAT2A, MAVS, MAZ, MCU, MDH2, MED27, MED7, MESD, MEST, METTL16, METTL27, MFSD6, MIA2, MIEF1, MINDY1, MINDY3, MINDY4, MINK1, MKI67, MMAA, MMP14, MMP2, MMP21, MMUT, MOB4, MOCS3, MPC1, MPC2, MPG, MRE11, MRM2, MRPL58, MS4A6A, MS4A8, MSLN, MSMO1, MSRB1, MSS51, MT-CYB, MT1A, MT2A, MTCL1, MTERF1, MTERF2, MTERF3, MTERF4, MTOR, MTRES1, MTREX, MUC16, MXRA5, MYCL, MYDGF, MYH11, MYH14, MYH6, MYORG, MZT2B, NAA38, NAA80, NABP1, NABP2, NADK2, NAF1, NAMPT, NAPRT, NAXD, NAXE, NCOA2, NCOA3, NDC1, NDUFB6, NELFA, NELFB, NELFE, NEMF, NEMP2, NEURL1, NGF, NIPSNAP2, NIPSNAP3A, NKAIN3, NLRC3, NOA1, NOC3L, NOCT, NOD1, NOP53, NOPCHAP1, NOS1, NOS1AP, NPAT, NR1H2, NR3C2, NR6A1, NREP, NRIP3, NSD2, NSD3, NSUN6, NTMT1, NTRK2, NTRK3, NUDT14, OASL, OGT, OPALIN, OPRL1, ORC2, OTULIN, OXCT1, P3H1, P3H2, P3H3, P3H4, P4HA1, PABPC1L2B, PAPPA, PAQR7, PAXBP1, PBDC1, PBRM1, PCDH8, PCDHA13, PCDHA4, PCDHA6, PCDHB4, PCDHGA1, PCDHGA11, PCED1A, PCK2, PCNX2, PDCD1LG2, PDE5A, PDLIM5, PGGHG, PGLYRP4, PHF20, PHYKPL, PIDD1, PIK3CG, PIK3R3, PILRA, PIP4P1, PIP4P2, PLA2G6, PLEKHD1, PLEKHH1, PLIN3, PLPBP, PLPP2, PMEPA1, PNMA8A, PNPLA2, POLR1C, POLR2I, PPIA, PPP1R12A, PPP1R14A, PPP1R1B, PPP1R21, PPP4R3A, PPP4R3B, PPP5C, PRICKLE4, PRKAB1, PRMT9, PRODH, PROS1, PRR3, PRRC2C, PRRT2, PSEN2, PSMB8, PSMB9, PSMC5, PSORS1C2, PTBP1, PTBP2, PTBP3, PTGIS, PTGR1, PTK2, PTPN1, PTPRC, PTTG1, PUDP, PVR, PXYLP1, PYCR3, PYURF, QTRT2, RAB1B, RAB29, RAD51B, RAE1, RANBP2, RAP2A, RARG, RASA4, RBFA, RBM38, RBM4B, RETREG1, RETREG2, RETREG3, RGCC, RHOT2, RIC1, RIOX2, RIPOR1, RIPOR2, RIPOR3, RLN3, RNASE1, RNASE6, ROCK2, ROPN1B, RP1, RP9, RPL22, RPL36A, RPL7A, RPN2, RPS4X, RPSA, RSPH10B, RSPH14, RTCA, RTL5, RTL6, RTN4R, RXFP1, RXRB, S100A12, S100G, SAMD9, SARAF, SAT1, SAT2, SAXO2, SBK2, SCAF11, SCAF8, SCHIP1, SDC1, SDC2, SDHC, SEC14L3, SEC22B, SEC62, SELENOK, SELENOM, SELENON, SELENOO, SELENOP, SELENOT, SEPHS2, SERPINB8, SERPINE1, SERPINE2, SERPINH1, SETMAR, SGK3, SGMS1, SH2D4A, SHFL, SHISAL1, SHISAL2B, SHTN1, SIGLEC10, SIGLEC12, SINHCAF, SIRPB1, SLA, SLAMF7, SLC11A1, SLC1A1, SLC1A4, SLC1A5, SLC23A1, SLC23A2, SLC25A14, SLC25A2, SLC25A24, SLC25A27, SLC29A1, SLC2A1, SLC35C1, SLC35G1, SLC38A2, SLC44A2, SLC45A2, SLC47A2, SLC49A3, SLC5A1, SLC5A2, SLC5A3, SLC6A6, SLC71A1, SLC71A2, SLC9A1, SLC9A4, SLC9A5, SLC9B2, SLF1, SLFN14, SMAD1, SMAD3, SMAD4, SMAP2, SMARCA4, SMARCA5, SMCO4, SMIM11, SNRPA, SNRPD2, SNU13, SOCS6, SON, SORBS3, SP100, SPART, SPAST, SPCS1, SPEF2, SPI1, SPINK9, SPN, SQOR, SRD5A3, SREBF2, SRPRB, SRSF1, SRSF2, SRSF4, SRSF5, SRSF6, SSC4D, ST3GAL1, STEAP1, STIMATE, STING1, STK11, STK26, STN1, SULT1A1, SULT1C4, SULT1E1, SULT4A1, SUSD6, SVBP, SYT15, TACC1, TANGO2, TAPBP, TBCB, TBX21, TCEAL4, TDRP, TEAD4, TECTA, TEK, TENM4, TFB1M, TFIP11, TGFBI, TGFBR1, TIMM23, TIMP1, TIMP3, TIMP4, TKFC, TLDC2, TLE1, TLN1, TLNRD1, TLR6, TLR7, TMEM14C, TMEM273, TMSB4X, TNFRSF1B, TNFSF10, TNFSF12, TNFSF13B, TNK2, TNS2, TNXB, TOGARAM1, TOGARAM2, TOR1A, TP53, TPT1, TRA2B, TRAFD1, TRIM34, TRIM77, TRMT10A, TRMT10B, TSTD1, TTN, TUBA1A, TUBA1C, TUBB2A, TWIST1, TXNRD1, UBA1, UBA3, UBE2D2, UBE2E1, UBE2I, UFD1, UIMC1, UNC5B, UQCC1, UQCR10, URGCP, USF3, USP7, VCAN, VDR, VEGFA, VIPAS39, VIRMA, VPS50, VSTM1, WAPL, WASHC1, WASHC3, WDR45B, WDR97, WLS, WNK1, WT1, XDH, XIAP, YIPF5, ZAP70, ZBP1, ZBTB18, ZC3H12A, ZFP3, ZFP30, ZFTRAF1, ZFY, ZKSCAN7, ZNF112, ZNF136, ZNF211, ZNF256, ZNF268, ZNF274, ZNF280B, ZNF322, ZNF326, ZNF350, ZNF396, ZNF398, ZNF418, ZNF544, ZNF555, ZNF580, ZNF585A, ZNF596, ZNF606, ZNF613, ZNF677, ZNF684, ZNF696, ZNF709, ZNF75A, ZNF77, ZNF814, ZNF850, ZNG1B, ZPR1, ZRANB2, ZSCAN21, ZSCAN26, ZSCAN31, ZSCAN9, ZXDB

Column: 12864_2019_6264_MOESM8_ESM.xlsx-ST4_Top_10_DEGs-Unnamed_1
Caption: in endometrium on Day 14 of pregnancy (see Fig. 4). The genes, matrix metallopeptidase **8**  Additional file 8: Table S5. Top 10 up- and downregulated genes in luminal epithelium (LE), glandular epithelium (GE), blood vessels (BV), stromal cells (S), and complete tissue
Genes (67): ABCA12, ABHD15, ACAN, ACOD1, ACP5, ADAMTS4, ADH1C, ANGPTL1, AQP5, ASPG, B4GALT6, BCAS1, BHMT, CA3, CDH17, CDSN, CILP, CNTN1, COL8A1, CSRNP3, CXCL10, CYP26A1, DISP3, EAF2, ESR2, FXYD4, GBP1, GLDN, GPR83, GPX3, GRB7, HDC, HEPHL1, HMCN2, HTR2B, IDO1, IL24, KCNMB1, KRT80, LGR5, MFAP5, MMP8, MPV17L, MUC1, MUC4, MUC6, NPY, NXNL2, PENK, PLP1, RBP4, REG3G, RLBP1, S100A12, S100A9, SCN3A, SELL, SERPINB7, SLC28A3, SLC30A2, SLC39A2, SLITRK4, SPINK7, STEAP2, SYT13, TRPV6, WNT7B

Column: 12864_2019_6264_MOESM8_ESM.xlsx-ST4_Top_10_DEGs-Unnamed_5
Genes (75): ABCA12, ABHD15, ACAN, ACOD1, ACP5, ADAMTS4, ADH1C, AMY2B, ANGPTL1, AQP5, B4GALT6, BCAS1, BHMT, C2CD4A, C2orf72, CA3, CCL3L1, CD24, CDH17, CDSN, CILP, CNTN1, COL8A1, CSRNP3, CXCL10, CYP26A1, CYP2C18, DISP3, EAF2, EPCIP, ESR2, FXYD4, GBP1, GBP4, GLDN, GPR83, GPX3, GRB7, HDC, HEPHL1, HMCN2, HTR2B, IDO1, IL24, KCNMB1, LGR5, MFAP5, MMP8, MPV17L, MUC1, MUC4, MUC6, NPY, NXNL2, OR6B3, PENK, PLP1, RBP4, REG3G, RLBP1, S100A12, S100A9, SCN3A, SELL, SERPINB7, SLC16A1, SLC28A3, SLC30A2, SLC39A2, SLITRK4, SPINK7, STEAP2, SYT13, TRPV6, WNT7B

Column: 12864_2019_6264_MOESM10_ESM.xlsx-Supplemental_Table_7-Unnamed_1
Caption: LE, GE, BV, and S, respectively. The detailed information is shown in Additional file **10**  Additional file 10: Table S7. DEGs involved in cell adhesion and immune response signaling pathways
Genes (407): ABCE1, ACTN1, ACTN4, ADAM8, ADAR, ADCY7, AIF1, AKT2, AKT3, ALOX5AP, ANG, ANXA1, ANXA2, APOL2, ARHGAP15, ARHGEF6, B2M, BAIAP2L1, BCL2, BCL2L14, BIRC3, BPNT1, BST2, C1QA, C1QB, C1QC, C1R, C1S, C2, C3, C3orf38, C4A, CA4, CAPN2, CAPN5, CASP1, CASP4, CAV1, CAV2, CBLL1, CCDC3, CCL2, CCL8, CCND2, CCND3, CCR5, CCR7, CD14, CD2, CD200, CD24, CD40, CD44, CD47, CD53, CDC42, CDC42EP1, CDH1, CDH15, CDH17, CDH20, CDH26, CDH6, CDSN, CIITA, CLDN1, CLDN11, CLDN22, CLDN23, CLDN3, CLDN4, CLDN7, CLDN8, COL14A1, COL16A1, COL23A1, COL4A1, COL4A2, COL4A6, COL5A2, COL6A2, CSDC2, CSF1R, CTBP2, CTNNA3, CTSS, CX3CL1, CXCL10, CXCL9, CXXC4, CYBB, CYP2J2, DAAM1, DAAM2, DDX52, DDX60, DHRS7, DHX34, DHX58, DKK1, DLG1, DLG5, DSP, DST, DTX3L, EGF, EIF2AK2, EIF4E, EPCAM, EPSTI1, ERBB2, ESR1, EVI2B, FAM13A, FBXO17, FCGR1A, FCGR3A, FERMT2, FGG, FLNA, FLNC, FN1, FNDC3A, FOS, FOSL1, FYN, FZD1, FZD2, FZD3, FZD4, FZD5, FZD6, FZD7, FZD8, GAB2, GBP1, GBP2, GBP3, GBP4, GBP5, GBP6, GIMAP6, GIMAP8, GPC4, GRIN2A, H2AC25, H2BC5, HCK, HERC6, HES4, HFE, HGF, HLA-A, HLA-DMB, HMCN1, HSH2D, ICAM1, ICAM2, ICAM3, ICOS, IDO1, IFI27L2, IFI30, IFI35, IFI44, IFI44L, IFI6, IFIH1, IFIT1, IFIT2, IFIT3, IFIT5, IFITM3, IFNGR1, IFNW1, IGF1, IKBKB, IL1A, IL1R1, IL1RAP, IL3RA, INVS, IRAK2, IRAK3, IRF1, IRF2, IRF4, IRF5, IRF6, IRF7, IRF8, IRS1, IRS2, ISG15, ISG20, ITGA11, ITGA3, ITGA4, ITGA6, ITGA7, ITGA9, ITGAE, ITGAL, ITGAM, ITGAV, ITGB1, ITGB2, ITGB3, ITGB4, ITGB5, ITGB6, ITGB8, JAK1, JAK2, JAK3, KDR, KRT18, LAMA1, LAMA2, LAMA3, LAMB1, LAMB2, LAMB3, LAMC3, LCK, LEF1, LGALS1, LGALS9, LIMS1, LRRN1, LUM, MAP2K6, MAP3K3, MAPK4, MAPK6, MET, MID1, MLKL, MLST8, MOXD1, MPEG1, MT2A, MX1, MX2, MYC, MYL12A, MYL9, MYLK, NECTIN1, NFATC1, NFATC2, NFKB1, NFKBIA, NFKBIZ, NLRC5, NMI, NOTUM, NPHP1, NRCAM, NTN1, NUPR1, OASL, OLR1, OSMR, PAK3, PAK4, PARD6G, PARP11, PARP12, PARP14, PARP3, PARP8, PARP9, PARVG, PCDHA13, PDCD1LG2, PDGFC, PDGFD, PDGFRB, PDLIM1, PDLIM5, PELI1, PGF, PHF11, PIAS1, PIK3R1, PIK3R2, PIK3R3, PKHD1, PKP2, PKP3, PLAC8, PLCB1, PLCB2, PLCB4, PLCG1, PLEC, PLEKHA4, PMAIP1, PML, PPA1, PPP1CB, PPP1R12A, PPP3CC, PRICKLE1, PRICKLE2, PRKCB, PRMT1, PSMB8, PSMB9, PTAFR, PTK6, PTPN6, PTPRC, PTPRD, PTPRF, PXN, RAC2, RAPGEF1, REL, RELN, RIGI, RNASE6, RNASEL, ROR2, RPS6, RPS6KA5, RSAD2, RSU1, RTN3, RTP4, S100A11, SAMD9, SAMHD1, SDK1, SDK2, SELL, SERPINF1, SERPING1, SHC3, SIRPA, SLC25A28, SOCS1, SOCS3, SOS1, SOX17, SP100, SP140, SPI1, SPP1, SQSTM1, STAT1, STAT2, STAT4, STAT5A, STYK1, TACSTD2, TAF4B, TAP1, TCF7L1, TCF7L2, TDRD7, THBS3, THY1, TIFA, TIMD4, TINAGL1, TLN2, TLR7, TMEM106A, TMEM140, TMEM156, TNC, TNFSF10, TNFSF13B, TNN, TNS1, TREX1, TRIM14, TRIM2, TRIM21, TRIM25, TRIM26, TRIM34, TRIM38, TRIM5, TXK, UBA7, UBD, UBE2B, UBE2L6, UBE2N, USP15, USP18, VANGL1, VANGL2, VAV3, VCAM1, VCL, VNN1, WARS1, WIF1, WNT2, WNT7B, XAF1, XIAP, ZAP70

Column: 12864_2019_6264_MOESM6_ESM.xlsx-LE-Unnamed_1
Caption: in the current study. The number of DEGs in LCM samples were 1410, 800, 121**6**  Additional file 6: Table S3. Differentially expressed genes in luminal epithelium (LE), glandular epithelium (GE), stroma (S), and complete tissue
Genes (1246): A2ML1, AACS, AAK1, AARS1, AASDHPPT, AASS, ABAT, ABCA12, ABCA2, ABCA3, ABCB10, ABCC1, ABCC5, ABCC9, ABCG2, ABHD15, ABHD5, ABRACL, ACACB, ACAT2, ACKR3, ACKR4, ACO1, ACOT9, ACOX2, ACP3, ACSL4, ACTN1, ACVR1, ACVR1B, ADAMTS18, ADAMTS7, ADAMTSL4, ADAP2, ADCY9, ADGRF5, ADGRG2, ADK, ADORA1, ADORA2B, AGPAT5, AGR2, AGT, AGTPBP1, AGTR1, AHCY, AHCYL2, AK2, AKAP7, ALCAM, ALDH1B1, ALDH7A1, ALG10, ALOX12, ALS2, AMD1, AMER1, AMFR, AMZ2, ANAPC5, ANGPTL1, ANK2, ANKRD13C, ANKRD27, ANKRD66, ANO4, ANO9, ANP32E, ANXA1, ANXA2, ANXA7, AP1B1, APBB1IP, APEX1, APLP2, APOBEC1, APOD, APPBP2, AQP11, AQP3, AQP5, AREL1, ARFGAP3, ARG2, ARHGAP1, ARHGAP17, ARHGAP18, ARHGAP21, ARHGEF26, ARHGEF28, ARHGEF38, ARID3A, ARID5A, ARL15, ARL3, ARL4C, ARNT2, ARRB1, ARRDC3, ARSA, ARSK, ARSL, ASB15, ASNS, ASXL3, ATG2A, ATP10B, ATP1A1, ATP1B1, ATP1B3, ATP23, ATP2A3, ATP2B4, ATP6V0A1, ATP6V1B1, ATP7B, ATP8A1, ATR, AZIN1, B3GNT2, BACE2, BACH2, BANF1, BCAM, BCAS1, BCAS3, BCAT1, BCL2, BCL2L11, BCL6, BCOR, BHLHE40, BHLHE41, BLNK, BMAL1, BMF, BMP2K, BMX, BPGM, BPNT1, BRI3BP, BTBD3, BTG1, BTG2, C1QBP, C1R, C1S, C2CD4B, C3, C4A, C4BPA, C7, CA12, CA3, CACHD1, CACNA1C, CACYBP, CAD, CALCOCO1, CAPG, CAPN2, CARD6, CARD9, CARHSP1, CASP3, CASTOR2, CAT, CBARP, CBFA2T2, CBFB, CBLL1, CBX6, CCDC146, CCDC69, CCDC85C, CCHCR1, CCNB1IP1, CCND3, CCNG1, CCNY, CCSAP, CCT4, CCT6B, CD109, CD247, CD74, CDC27, CDC42EP2, CDC42EP3, CDCA7L, CDH16, CDH17, CDH23, CDH6, CDK18, CDK5R1, CDKN1A, CDKN2B, CDV3, CEBPD, CEBPG, CEMIP2, CENPH, CEP120, CEP76, CEP85L, CES1, CES3, CFAP100, CFAP44, CFAP69, CFD, CFL1, CFTR, CH25H, CHDH, CHL1, CHM, CHP2, CHRNA7, CHST15, CHST9, CIB1, CIITA, CISD2, CIT, CITED2, CKAP2L, CKMT1A, CKS2, CLCN4, CLDN1, CLEC2D, CLIC1, CLIC3, CLIP1, CLIP2, CLTRN, CLU, CLUH, CMTM4, CMTM7, CMTR2, CNN2, CNNM1, CNNM2, CNOT2, CNPPD1, CNTN3, COBL, COBLL1, COCH, COG5, COG6, COL23A1, COLEC10, COPS9, COQ8A, CP, CPEB4, CPNE1, CREB3, CREB3L2, CREG1, CREM, CROT, CRYAB, CRYBG1, CSNK1G3, CSPP1, CSRP2, CSTF2, CTDSP2, CTH, CTNS, CTSA, CTSC, CTSF, CTSV, CTSZ, CTXN3, CXCL12, CXXC4, CYBRD1, CYCS, CYP20A1, CYP26A1, CYP4V2, CYP51A1, CYP7A1, DAB2IP, DAG1, DCBLD1, DDIT4L, DDX21, DDX52, DEFB1, DENND5B, DEPDC7, DHCR7, DHDH, DHRS3, DHRS7, DHX34, DIO2, DIPK2A, DLG1, DMD, DMXL2, DNAJB2, DNAJC12, DNAJC3, DNM3, DOK4, DPP3, DPP4, DPYD, DPYSL2, DPYSL3, DST, DTX4, DUS4L, DUSP10, DUSP3, DUSP4, DUSP9, DYM, DYNLL2, EBAG9, EBF1, EBP, ECHDC1, EDNRA, EDNRB, EDRF1, EEF1E1, EEIG2, EFCAB14, EFHD1, EFNA1, EFNA5, EGFL6, EHHADH, EIF4E3, EIF5A, ELF4, ELL2, ELOVL4, ELOVL6, EMB, EMP2, ENDOD1, ENPEP, ENTPD1, ENTPD3, ENTPD5, ENTREP1, EPHA1, EPHB4, EPS8, ERBB3, ERC2, ERICH5, ERMP1, ESR2, ESYT2, EVC, EVL, EXD2, EXOC6, EXTL3, F5, FA2H, FAAH, FADS1, FAM111A, FAM13A, FAM149A, FAM20B, FAM237A, FAM241A, FAM53B, FAM91A1, FASN, FAXC, FBL, FBXO32, FBXO9, FCGBP, FCGR2B, FCGR3A, FDPS, FEZ2, FGF9, FGFR2, FGFR3, FGL2, FHIP1A, FKBP1A, FKBP4, FMO1, FMO5, FOS, FOSL2, FOXO1, FOXP1, FRAS1, FREM2, FRMD3, FRY, FSD1L, FSTL4, FTH1, FURIN, FUT4, FXYD3, FXYD4, FYN, FZD3, FZD6, FZD8, GAB1, GABARAPL1, GABRP, GADD45A, GADD45B, GALNT12, GALNT15, GALNT2, GALNT4, GALNT7, GALT, GAPDH, GARNL3, GAS2L1, GATM, GCLC, GCNT1, GDA, GDAP2, GDF15, GDPD3, GGACT, GINS3, GJB3, GJB4, GJB5, GK, GKAP1, GLIPR1, GLP2R, GM2A, GMDS, GNAQ, GNG2, GNMT, GNPTAB, GOLM1, GOT1, GOT2, GPC1, GPD1L, GPER1, GPM6A, GPM6B, GPNMB, GPR176, GPR27, GPR83, GPRC5B, GPX3, GRAMD1B, GRB7, GREB1L, GRIK1, GRIN2A, GSTM3, GTF2F2, GTPBP2, GULP1, GZF1, H2AZ1, HDC, HECTD4, HEG1, HIC2, HIP1R, HKDC1, HMGB2, HMGCR, HMGCS1, HNF1B, HNMT, HNRNPAB, HOMER1, HPGD, HPS1, HS6ST1, HSD17B7, HSPA12B, HSPA4, HSPH1, HTATIP2, HTR1D, HUNK, HYDIN, IARS1, ID4, IDH1, IFFO2, IFI30, IFI6, IFNLR1, IGF2, IGFBP2, IGSF8, IKZF2, IKZF3, IL17RD, IL18R1, IL1A, IL24, IL6R, ILDR1, INHBA, INIP, INPP1, INPP4A, INSIG1, INSR, INTS2, INVS, IQSEC2, IRF2, IRS2, ISCA1, ISOC1, ITGA6, ITGAM, ITGAV, ITGB3, ITGB5, ITGB6, ITIH3, ITIH4, ITM2C, ITPKB, JAK1, JPH1, JPT2, JUNB, KCNC3, KCNJ15, KCNJ16, KCNJ8, KCNK1, KCNMB4, KCTD1, KCTD16, KDM3B, KHNYN, KIAA0930, KIAA1191, KIAA1958, KIF13B, KIF26A, KIF26B, KIF3A, KLF7, KLF9, KLHL3, KLK11, KMO, KNG1, KRT18, KRT19, KRT7, KRT8, KSR2, LAMB3, LAMC3, LAS1L, LCP2, LDB1, LDB2, LDHD, LDLR, LDLRAD3, LGALS3, LGALS8, LGALS9, LGR5, LHFPL2, LIMCH1, LIMS1, LIPA, LMNB1, LMNB2, LPCAT2, LRCH1, LRIG3, LRP10, LRRC66, LRRFIP1, LRRK2, LSAMP, LSS, LYST, M6PR, MACO1, MAFK, MAL, MAN1C1, MAN2A1, MAP1B, MAP1LC3B, MAP2K6, MAP3K13, MAP3K3, MAP4K4, MAPK4, MAPK6, MARS2, MARVELD2, MAT2A, MATN2, MAU2, MBIP, MBOAT1, MBOAT2, MCOLN2, MCTP1, MCTP2, MCU, MDK, MERTK, METTL17, METTL2A, METTL9, MEX3A, MFAP5, MFSD6, MGAT4A, MGAT4D, MGST1, MID1IP1, MID2, MINDY2, MIPOL1, MKRN3, MLLT6, MME, MMP2, MMP8, MOB3B, MOCOS, MOCS1, MOSPD1, MPP4, MPPE1, MPPED2, MPZL1, MRPL50, MRPS35, MRS2, MRTFB, MSANTD4, MSH2, MSMO1, MSX2, MT1A, MTCH2, MTHFD2, MTMR10, MTMR8, MTSS1, MTURN, MUC1, MUC13, MUC4, MUC5AC, MVD, MVP, MYC, MYCBP2, MYH11, MYO1D, MYO5C, MYOM1, MYRFL, N4BP3, NAA20, NAAA, NABP1, NADK, NADK2, NAPB, NARS1, NCAPG, NCF4, NCS1, NDFIP1, NDST3, NDUFC2, NDUFV3, NECTIN4, NEMP2, NENF, NET1, NEURL1B, NFE2L2, NFE2L3, NFKBIZ, NHP2, NIP7, NIPA1, NIPAL3, NMB, NMD3, NMU, NNT, NOL10, NOTCH2, NPAS2, NPAS3, NPHP1, NPNT, NPY, NR1D1, NR1D2, NR2F6, NRCAM, NSDHL, NSG2, NT5C3B, NTAN1, NTM, NTN4, NTNG1, NUDT16, NUP133, NUP205, NUPR1, NXNL2, NXPE3, NXPH3, ODAD2, OLFML2A, ORC2, OSTF1, OTUB2, OTULINL, OVOL2, OXNAD1, OXTR, PACC1, PACSIN2, PADI2, PAM, PAPOLG, PARD3B, PARD6G, PARP16, PAX2, PBLD, PC, PCDH19, PCDH9, PCK1, PCK2, PCLO, PCSK6, PCTP, PDE5A, PDK1, PDK2, PDK4, PDLIM1, PDLIM3, PDP2, PDXK, PEAK1, PECR, PENK, PER1, PER3, PERP, PFKFB3, PFKP, PGAM1, PGD, PGF, PHGDH, PHYHIPL, PIAS1, PIGB, PIGR, PIK3IP1, PIK3R1, PIK3R2, PINK1, PITPNM3, PIWIL4, PKDCC, PKHD1, PKP2, PLAGL2, PLCB4, PLCE1, PLCG1, PLCH1, PLCXD3, PLEC, PLEKHA5, PLEKHA7, PLEKHF2, PLEKHG1, PLEKHG4B, PLIN2, PLLP, PLS3, PLXDC2, PLXND1, PMM1, PMVK, PNP, PNPLA2, PNRC1, POF1B, POLH, POLR1A, POLR2B, POLR2M, PPA1, PPARGC1A, PPARGC1B, PPFIBP2, PPP1R14B, PPP1R14C, PPP1R21, PPP1R3D, PPP2R5A, PPP3CC, PRCP, PRDX2, PRIM1, PRKD1, PRMT1, PRMT5, PRMT6, PRNP, PROS1, PRPF38B, PRPS1, PRR5L, PRRT1B, PRSS16, PRTFDC1, PRUNE2, PSAP, PSD3, PTGDR, PTGES, PTGES3L, PTGFR, PTGR1, PTK2B, PTK6, PTPN3, PURG, PXN, RAB11FIP1, RAB11FIP4, RAB15, RAB26, RAB27B, RAB3B, RAB3D, RAB3IP, RAB4A, RABEP1, RAPGEF1, RAPGEF2, RASEF, RASGEF1B, RASGRF2, RASGRP1, RASSF6, RAVER2, RBBP8, RELL1, REPS1, RETREG1, RFC2, RFFL, RFK, RGMA, RGMB, RGS14, RGS4, RHBDD2, RHBG, RHOB, RHOBTB1, RIMBP2, RIMKLB, RIOK3, RMDN3, RMI1, RNASE4, RNF125, RNF14, RNF144B, RNF152, RNF186, RNF19A, RNPC3, RORB, RP1, RPRD1B, RPS6KA5, RSL24D1, RTN4RL1, RUNDC1, RYR2, S100A11, S100A12, S100A2, S100A6, S100A9, S100B, SALL1, SAMD12, SAP30, SC5D, SCARA5, SCD, SCIN, SCLT1, SCML1, SCML2, SCN1A, SCNN1B, SCNN1G, SCPEP1, SCUBE3, SDAD1, SDC1, SDCBP2, SEL1L3, SELL, SEMA3A, SEMA3D, SEMA3G, SEMA6D, SEPTIN8, SERPINA11, SERPINB11, SERPINB7, SERPINE3, SERPING1, SESN1, SESN3, SETD1B, SF3B3, SGMS2, SGPP2, SH3BGRL2, SH3GL2, SH3RF2, SHF, SHISA3, SHISA5, SHQ1, SHROOM1, SIAH2, SIPA1L1, SKAP2, SKIC3, SLC12A8, SLC15A1, SLC18B1, SLC1A1, SLC1A4, SLC24A4, SLC25A12, SLC25A27, SLC25A42, SLC25A6, SLC26A4, SLC27A2, SLC2A1, SLC2A3, SLC2A8, SLC30A2, SLC31A2, SLC35A3, SLC36A1, SLC39A2, SLC43A2, SLC46A3, SLC52A3, SLC5A3, SLC5A6, SLC66A2, SLC6A15, SLC6A6, SLC6A9, SLC7A1, SLC8A1, SLC9A1, SLC9A2, SLC9A4, SLCO1A2, SLCO4C1, SLIT2, SLIT3, SLPI, SMAD3, SMC6, SMIM10, SMIM13, SMIM5, SMPD3, SMPD4, SMTN, SMTNL2, SNED1, SNRPD1, SNRPD3, SNTB1, SNX18, SNX2, SNX30, SNX33, SNX8, SOD2, SORBS2, SORCS1, SOS2, SOWAHA, SOWAHC, SOX12, SOX13, SOX17, SPAG9, SPATA6, SPIN1, SPTSSA, SQLE, SQSTM1, SRGAP3, SRXN1, SSBP2, SSUH2, ST14, ST6GAL1, STAC, STARD4, STAT5A, STAT5B, STC1, STEAP1, STEAP2, STEAP3, STEAP4, STIP1, STK26, STK32B, STK38L, STK39, STMND1, STON2, STOX2, STX18, STXBP1, SUB1, SUCLG2, SUCO, SULF2, SULT1A3, SUSD1, SUSD6, SYCP2, SYDE2, SYTL5, TBC1D2B, TBC1D30, TBC1D4, TCEA3, TCP11L2, TCTN2, TDG, TEF, TENM1, TENT5C, TET3, TEX15, TF, TGFB2, TGFBR3, THBD, THY1, TINAGL1, TLCD3A, TLCD4, TLK2, TLL1, TLL2, TLR1, TLR4, TLR6, TM7SF2, TMBIM4, TMC7, TMEM100, TMEM140, TMEM144, TMEM165, TMEM185A, TMEM201, TMEM243, TMEM33, TMEM43, TMEM45B, TMEM54, TMEM64, TMEM68, TMEM86A, TMEM87A, TMLHE, TMOD1, TMX3, TNFAIP2, TNFAIP8, TNFRSF11A, TNFRSF1B, TNFRSF21, TNFSF10, TNIK, TNS2, TOMM20, TOMM40, TP53I13, TPCN2, TPPP, TRAF3IP2, TRAF3IP3, TRAF5, TRIB1, TRIM16, TRMT9B, TRPS1, TRPV5, TRPV6, TSC22D3, TSEN15, TSPAN15, TSPAN5, TSPAN8, TSPO, TTC28, TTC39C, TTC7A, TTI1, TTLL7, TUBA4A, TUBAL3, TUBB, TUBB4B, TXNDC16, TYRO3, UBA6, UBAC1, UBALD2, UBASH3B, UBE2B, UBL3, UBQLN1, UBQLN4, UEVLD, UGP2, UGT8, UNC13D, UNC5D, UNC93A, UNG, UPK3A, UPP1, USH1C, USP1, USP31, USP38, USP43, USP46, USP49, UST, UXS1, VANGL1, VMA21, VPS13C, VPS28, VPS37A, VPS37D, VSIR, VWA5A, WDR45, WDTC1, WNK1, WNK3, WNT2, WWC1, WWC2, XBP1, XPA, YARS1, YBX3, YWHAG, ZBTB16, ZBTB4, ZBTB46, ZBTB7C, ZC2HC1C, ZC3H12A, ZC3H12C, ZCCHC2, ZDBF2, ZDHHC2, ZDHHC3, ZFAND2A, ZFAT, ZFHX3, ZFYVE1, ZFYVE26, ZHX3, ZNF189, ZNF300, ZNF438, ZNF750, ZNF789, ZPBP2, ZSCAN16, ZSWIM3, ZSWIM4, ZSWIM7, ZYG11B
